Source: Rummagene, which extracts columns of genes from supplementary tables. Genes are given as human symbols even where the study used another organism, and not in the table's order.

Genes (7): IL10, IL13, IL17A, IL4, IL5, IL6, TNFSF13B
Column: ct9-10-e00020-s003.docx-1-Cytokine
Caption: SUPPLEMENTARY MATERIAL

Paper: PMC6602789
